Paper: PMC3081531
Gene lists read by software from the paper's tables and supplementary files (Rummagene). Names were converted to human gene symbols, whatever the organism studied; row order is not kept.

Column: v1.xml-TABLE_I-Gene
Genes (38): CYP1B1, CSF2, SOCS1, IL3, CXCL8, CCNG1, SCN3B, FASN, EPO, LDHA, CASP1, BRCA1, PRL, PDX1, GADD45A, CSN2, TP63, JUNB, NPPA, IL12B, IL4, PMAIP1, CKM, TSHB, CDK4, ATF3, BCL2A1, EGR2, IFNB1, NQO1, IL2, CXCL9, LHB, BHLHE40, VEGFA, FOS, PTTG1, CKB
